Paper: PMC7443410
Source: Rummagene, which extracts columns of genes from supplementary tables. Genes are given as human symbols even where the study used another organism, and not in the table's order.

Column: ott-13-8245.nxml--Gene
Caption: next generation sequencing (NGS) for 425 cancer-relevant genes (Gene seqPrime) and numerous tumor-specific mutations (**Table 1**)  Mutations Detected by NGSHGFLPR1BNKX2-1PARP2PDGFRAPIK3C3QKIRB1ROS1TAP2TP53YAP1
Genes (12): EPHA3, BUB1B, EXT2, DDR2, DUSP2, EGFR, ARID2, CDKN2A, FANCA, FGF19, ARID1A, AKT2

Column: ott-13-8245.nxml--Gene_1
Genes (11): NKX2-1, PIK3C3, TP53, PARP2, RB1, HGF, QKI, PDGFRA, YAP1, TAP2, ROS1
